Source: Rummagene, which extracts columns of genes from supplementary tables. Genes are given as human symbols even where the study used another organism, and not in the table's order.

Genes (45): ACOT11, AS3MT, BTN2A1, BUB3, CCT6A, CCZ1, CDCA7, CFAP53, CHST5, CYBRD1, FEZ2, GPIHBP1, GPR155, GRIN2A, HBA2, HBD, HDAC3, HNRNPA2B1, IL9R, KLF10, KLHL27, LTA4H, MALT1, MAP7D3, MAPKAP1, MSH6, NOLC1, NSD2, NUP155, PRIM2, SBF1, SPATA31C2, SYNCRIP, TFG, TMEM187, TOMM20L, VDAC2, WASHC1, WDR77, YARS2, YEATS2, ZC3HC1, ZFP64, ZNF331, ZNF653
Column: 12933_2016_Article_479.nxml--Gene_symbol
Caption: significant signals were detected in more than 7 cases among 17 subjects and thus 2**3**  Top 30 genes that correlated positively and negatively with visceral fat areaSPATA31C2LOC100505474SBF1ZNF653CCDC11FEZ2CHST5GPR155PARD6G-AS1TOMM20LKRT8P12FAM74A4IL9RACOT11LTA4HGRIN2AGPIHBP1AS3MTHBDHBA2BTN2A1DKFZp686L13185XLOC_014512XLOC_012670WASH1LINC01191CYBRD1KLF10CCT6AWHSC1PRIM2LOC100131564ZFP64HNRNPA2B1ZC3HC1NUP155ZNF331WDR77YARS2CDCA7LINC00641MAP7D3CCZ1NOLC1BUB3SEPT7P2TFGTMEM187IPPVDAC2HDAC3SYNCRIPMALT1YEATS2MAPKAP1MSH6

Paper: PMC5129204
